Gene lists read by software from the paper's tables and supplementary files (Rummagene). Names were converted to human gene symbols, whatever the organism studied; row order is not kept.

Genes (149): AAK1, ACOT7, ADRA1B, ANKRD18A, ANKRD24, ANKRD33B, ATP1A3, ATP1B4, BASP1, BCL11B, BSPRY, CACNA1E, CAMK4, CAMSAP3, CASKIN1, CBFA2T3, CBX6, CDH13, CDK5R1, CDKL2, CEP170B, CHST1, CORO2A, CPEB1, CPEB3, CRY2, CSMD1, CSRNP3, CYP1A1, CYP26B1, DLGAP3, DLX1, DOCK5, DOCK9, DUSP8, EDIL3, EEF1A2, ELAVL4, ELOVL4, FADS6, FAXC, FBXL2, FBXW7, FGF12, FMN1, FUT1, GABARAPL1, GABRB3, GLB1L3, GLP2R, GNAL, GPR27, GRAMD1B, HHIP, HIVEP2, HYCC2, INA, INPP5F, IPCEF1, ITPR1, JPH1, KCNC4, KIF3A, KL, KLC2, KLHL14, KRT33B, LONRF2, LOXHD1, MAP3K10, MAST3, MCF2L2, MEF2C, MIGA1, MKX, MOAP1, MRAP2, MYCBP2, MYO5A, NAV3, NBEA, NEGR1, NOS1AP, NPTX1, NSF, OBSCN, OLFM3, PCDH7, PDXP, PHYHIP, PLEKHA1, PNMA8B, PPFIA4, PPL, PPP3CB, PREPL, PRKCE, PSD, PTPN3, PTPRD, PTPRT, RAB15, RAB27B, RAB3B, RAB40B, RAB6C, RASGRP1, RGR, RHO, RHOV, RIMS3, RS1, RUNDC3B, RUNX1T1, RYR2, SCAMP5, SELE, SEMA4D, SERPINI1, SFRP1, SH3PXD2A, SHANK2, SLC12A5, SLC24A4, SLC25A22, SLC27A2, SLC5A5, SNCG, SNPH, STXBP1, STXBP5, SYNJ1, SYNPR, TBR1, TDRD6, TEF, TENM3, THRB, TLCD4, TLL1, TNFSF9, TPPP, TPRG1L, TRPC5, TSPYL1, TYRP1, XKR7, YWHAH, ZNF98
Column: Table_3.DOCX-0-Candidate_target_genes_for_upregulated_DE-miRNAs
Caption: and 295 candidate target genes for upregulated and downregulated DE-miRNAs, respectively (Figure 6 and **Table S3**)  Click here for additional data file

Genes (294): A2M, ABCA1, ABCA13, ABCC3, ADAM12, ADAMTS15, ADGRL4, ADPRH, AFAP1L1, AJUBA, AKNAD1, ALOX5AP, ANO6, ANPEP, ANXA2, ANXA5, AR, ASPM, ASPN, ATP6V0E1, AURKA, AURKB, B2M, BARHL1, BARX1, BCL2L12, BEST3, BIRC5, BMP1, BRCA2, C1QTNF6, CA12, CALU, CAMP, CAV1, CBX2, CCDC80, CD151, CD1D, CD300A, CD44, CD99, CDC25A, CDCA3, CDCA7, CDCA7L, CDCP1, CDK15, CDK2, CDK4, CDKN2C, CHEK1, CHEK2, CHST14, CKAP2L, CKS2, CLCF1, CLIC4, CMTM3, CNN2, CNN3, COL1A1, COL4A1, COL6A2, CPA6, CSRP2, CTHRC1, CXCL10, CXCR4, CYTIP, DDIAS, DENND2D, DEPDC1, DNALI1, DPYD, DPYSL3, DRAM1, DTYMK, E2F2, E2F7, EFEMP2, EGFR, EIF4EBP1, EMP1, EN1, EN2, ESCO2, EZH2, F2RL2, FBLIM1, FBN2, FKBP10, FKBP1C, FLNA, FMOD, FN1, FNDC3B, FSTL1, GBP1, GBP2, GDF15, GINS1, GJC1, GLI2, GLIPR2, GNG12, GPX7, H3-5, H3C2, HAL, HAND2, HELLS, HJURP, HLA-A, HLA-DRA, HMGA2, HMGB2, HMOX1, HNRNPCL1, HOXA10, HOXA3, HOXB3, HOXB5, HOXC4, HOXC6, HOXC8, HOXC9, HSPG2, HTRA3, HTRA4, ID3, IFI16, IGFBP1, IGFBP3, IGFBP4, IGFBP5, IGFBP7, IKBIP, IL7, ITGB3, JAG1, KIF15, KIF20A, KIF2C, KIFC1, LAMA4, LAMC1, LBX1, LGALS3, LMNB1, LOXL1, LOXL2, LRRC15, LYZ, MACC1, MAGEA12, MAGED4B, MAML2, MAP3K7CL, MCM7, MDK, MELK, MFAP4, MKI67, MMP11, MMP19, MMP2, MMP9, MNX1, MS4A4A, MSN, MUC1, MYC, NAMPT, NCF2, NEDD4, NEK2, NIBAN1, NID1, NID2, NME4, NNMT, NR5A2, NSUN7, NXT1, NXT2, ODC1, OIP5, ORC1, PALLD, PARP9, PCLAF, PCNA, PDIA4, PDIA5, PDLIM3, PHETA2, PLA2G5, PLEKHA4, PLP2, POPDC2, POTEG, PPIC, PPP1R14B, PPP1R3B, PRDM13, PRPH, PRR11, PRRX1, PTBP1, PTK7, PTPRZ1, RAB32, RAB38, RACK1, RAD51, RAD51AP1, RASEF, RBM47, RCC1, RDH10, REEP4, RHOC, RIPOR3, RPL18A, RPS18, RPS2, RPS3A, RTP4, RUNX1, RUNX3, S100A11, S100A2, SACK1D, SAMD9L, SCIMP, SERPINA3, SERPINE1, SERPING1, SERPINH1, SGO1, SH2D4A, SIGLEC14, SLC1A5, SLC28A1, SLC43A3, SLC7A7, SLFN12, SLPI, SMO, SNAI2, SOCS2, SOX11, SOX2, SOX4, SP100, SPC24, SPOCD1, SQOR, STC2, TAGLN2, TBX2, TBXA2R, TCF12, TCIM, TFAP2A, TFAP2B, TFPI, TGFB1I1, TLR3, TMEM45A, TNFRSF12A, TOP2A, TP53, TRIB3, TRIM5, TSPAN6, TUBB6, TYMS, UCP2, UHRF1, VAMP8, VCAN, VEGFA, VIM, VNN2, WEE1, WNT5A, XRCC2, YBX1, YBX3, ZNF90, ZWINT, ZYX
Column: Table_3.DOCX-0-Candidate_target_genes_for_downregulated_DE-miRNAs
Caption: and 295 candidate target genes for upregulated and downregulated DE-miRNAs, respectively (Figure 6 and **Table S3**)  Click here for additional data file

Genes (10): ITPR1, MYO5A, NSF, PPP3CB, PRKCE, RAB40B, RYR2, STXBP1, TPPP, TRPC5
Column: fnmol-12-00066.nxml--Downregulated_candidate_genes
Caption: pairs were input into Cytoscape software. The top 10 hub genes were listed in **Table 3**  Hub genes in the PPI networksNameTP53TOP2AMYCEGFRVEGFAPCNACD44AURKBAURKACDK2

Genes (10): AURKA, AURKB, CD44, CDK2, EGFR, MYC, PCNA, TOP2A, TP53, VEGFA
Column: fnmol-12-00066.nxml--Unnamed_2
Caption: pairs were input into Cytoscape software. The top 10 hub genes were listed in **Table 3**  Hub genes in the PPI networksNameTP53TOP2AMYCEGFRVEGFAPCNACD44AURKBAURKACDK2

Paper: PMC6444190
